Paper: PMC7175586
Gene lists read by software from the paper's tables and supplementary files (Rummagene). Names were converted to human gene symbols, whatever the organism studied; row order is not kept.

Column: 40478_2020_932_MOESM3_ESM.xlsx-DEGs_overlapping_PW-NBB-GeneSymbol
Caption: Differential gene expression analysis of a total of ~ **3**  Additional file 3. Significant genes overlapping PW and NBB accounting for cell types
Genes (89): PIK3IP1, SPINK7, SEC23IP, ALB, HLA-A, ATP6V1C2, CLEC18A, TLR9, TPPP3, STYXL1, PEBP4, SPACDR, ZNF605, F5, RBM14, SLC7A11, TRPV2, P4HA1, CAPG, MASP1, FOLH1, SCUBE3, IL17RB, DSC2, MAMDC4, NUP210L, NCOA5, ZGLP1, SLCO2B1, CDH4, HKDC1, SACK1D, LYZ, CD22, DNASE1L2, SRRT, CD109, CHORDC1, CCDC15, ZNF852, METTL21C, BANP, PAN2, GEM, ERMN, MDK, CCDC154, RCC1, RERGL, MYO5C, SSPN, MROH6, PMF1, CRYL1, JMJD6, MPO, LCN10, MANF, TNFRSF10D, ZNF730, DNAJB1, RAB39A, TDRD1, SLC44A2, C1orf54, GMPR, HSPH1, KCTD13, CELSR1, HSPE1-MOB4, ZNF572, VWF, SAPCD1, CDKL4, DCAF5, XPA, H1-0, HSD11B1, HLA-B, H6PD, PRLR, PLK4, CCNA2, CNP, CTNNBIP1, GPR6, ARAP3, ALOX12, FAM167A
